Paper: PMC5428238
Source: Rummagene, which extracts columns of genes from supplementary tables. Genes are given as human symbols even where the study used another organism, and not in the table's order.

Column: mmr-15-05-2387.nxml--Marker
Caption: presented here, describes the markers that are characteristic for pluripotency state and early-stage chondrogenesis (**Table I**)  Assessment of selected markers for early hiPSC chondrogenic differentiation in vitroNANOGOCT-4SOX2E-CADHERINBRACHYURYCXCR4TENASCIN-CPAX9NCAMNKX3.2The SOX trio: SOX5, 6 and 9IGF-1CD44COMPAGGRECANβ-CATENINEGFFGFR3
Genes (10): COMP, EGF, SOX2, CD44, NANOG, NCAM1, NKX3-2, PAX9, CXCR4, FGFR3
